Paper: PMC11656319
Gene lists read by software from the paper's tables and supplementary files (Rummagene). Names were converted to human gene symbols, whatever the organism studied; row order is not kept.

Column: Table1.xlsx-Sheet1-barriers_and_transporters_DEG
Genes (451): ABCA1, ABCA3, ABCA5, ABCA6, ABCA7, ABCB10, ABCB6, ABCB7, ABCB8, ABCC1, ABCC10, ABCC2, ABCC3, ABCC5, ABCC6, ABCD1, ABCD3, ABCD4, ABCE1, ABCF1, ABCF2, ABCF3, ABCG2, ABCG5, ABCG8, ADGRA2, ADGRA3, ADGRD1, ADGRE3, ADGRE5, ADGRF1, ADGRF5, ADGRG1, ADGRG5, ADGRG6, ADGRG7, ADGRL1, ADGRL2, ADGRL4, ADGRV1, ALCAM, AMIGO2, AMIGO3, ANTXR2, ATP10B, ATP10D, ATP11A, ATP11B, ATP11C, ATP13A1, ATP13A2, ATP13A3, ATP1A1, ATP1B1, ATP1B3, ATP23, ATP2A2, ATP2A3, ATP2B1, ATP2B4, ATP2C1, ATP2C2, ATP6AP1, ATP6AP2, ATP6V0A1, ATP6V0A2, ATP6V0B, ATP6V0D1, ATP6V0E1, ATP6V0E2, ATP6V1A, ATP6V1B2, ATP6V1C1, ATP6V1C2, ATP6V1D, ATP6V1E1, ATP6V1F, ATP6V1G1, ATP6V1H, ATP7A, ATP7B, ATP8A1, ATP8B1, ATP8B2, ATP8B4, ATP9A, ATP9B, BCAM, CADM1, CADM3, CDHR2, CDHR4, CDHR5, CDON, CEACAM1, CELSR2, CERCAM, CERT1, CLCA1, CLCA4, CLCC1, CLCF1, CLCN2, CLCN3, CLCN5, CLCN6, CLDN1, CLDN12, CLDN15, CLDN2, CLDN23, CLDN3, CLDN4, CLDN5, CLDN7, CLDND1, CPED1, CTNS, CUTC, CXADR, DISP1, DSG2, EPCAM, ESAM, FAT1, FCGRT, FLVCR1, GJA1, GJA4, GJA5, GJA9, GJB1, GJC1, HEPACAM, ICAM1, ICAM3, JAM2, JAM3, JAML, KCMF1, KCNA3, KCNAB2, KCND1, KCNE3, KCNH2, KCNJ15, KCNJ2, KCNJ8, KCNK1, KCNK16, KCNK17, KCNK3, KCNK5, KCNK6, KCNMB1, KCNMB4, KCNN4, KCNQ1, KCNT1, KCTD1, KCTD10, KCTD11, KCTD12, KCTD13, KCTD14, KCTD15, KCTD17, KCTD18, KCTD2, KCTD20, KCTD21, KCTD3, KCTD5, KCTD6, KCTD7, KCTD9, KIRREL1, KIRREL2, MADCAM1, MAGT1, MCAM, MRS2, MT-ATP8, NECTIN1, NECTIN2, NECTIN3, NHERF1, NHERF2, NIPA1, NIPA2, NPC1, NPC1L1, NPC2, OCEL1, OCLN, PCDH1, PCDH18, PCDH7, PCDHGC3, PECAM1, PGP, PVR, SLC10A2, SLC10A3, SLC10A5, SLC10A7, SLC11A1, SLC11A2, SLC12A2, SLC12A4, SLC12A6, SLC12A7, SLC12A8, SLC12A9, SLC13A1, SLC13A2, SLC13A3, SLC15A1, SLC15A3, SLC15A4, SLC16A1, SLC16A11, SLC16A13, SLC16A14, SLC16A2, SLC16A3, SLC16A5, SLC16A6, SLC16A7, SLC17A5, SLC17A7, SLC17A9, SLC18A1, SLC18B1, SLC19A1, SLC19A2, SLC19A3, SLC1A1, SLC1A3, SLC1A4, SLC1A5, SLC20A1, SLC20A2, SLC22A15, SLC22A16, SLC22A17, SLC22A23, SLC22A4, SLC22A5, SLC22A7, SLC23A1, SLC23A2, SLC24A3, SLC25A1, SLC25A10, SLC25A11, SLC25A12, SLC25A13, SLC25A14, SLC25A15, SLC25A16, SLC25A17, SLC25A19, SLC25A20, SLC25A21, SLC25A22, SLC25A23, SLC25A24, SLC25A25, SLC25A26, SLC25A27, SLC25A28, SLC25A29, SLC25A3, SLC25A30, SLC25A32, SLC25A33, SLC25A34, SLC25A35, SLC25A36, SLC25A37, SLC25A38, SLC25A39, SLC25A4, SLC25A40, SLC25A43, SLC25A44, SLC25A46, SLC25A47, SLC25A5, SLC25A51, SLC25A53, SLC25A6, SLC26A11, SLC26A2, SLC26A3, SLC26A6, SLC27A1, SLC27A2, SLC27A3, SLC27A4, SLC27A5, SLC27A6, SLC28A1, SLC28A2, SLC28A3, SLC29A1, SLC29A2, SLC29A3, SLC2A1, SLC2A10, SLC2A13, SLC2A2, SLC2A3, SLC2A4RG, SLC2A5, SLC2A8, SLC2A9, SLC30A1, SLC30A10, SLC30A4, SLC30A5, SLC30A6, SLC30A7, SLC30A9, SLC31A1, SLC31A2, SLC33A1, SLC34A2, SLC34A3, SLC35A1, SLC35A2, SLC35A3, SLC35A4, SLC35A5, SLC35B1, SLC35B2, SLC35B3, SLC35B4, SLC35C1, SLC35D1, SLC35D2, SLC35E1, SLC35E2B, SLC35E3, SLC35E4, SLC35F5, SLC35F6, SLC35G1, SLC35H1, SLC36A1, SLC36A4, SLC37A1, SLC37A2, SLC37A3, SLC37A4, SLC38A1, SLC38A10, SLC38A11, SLC38A2, SLC38A3, SLC38A5, SLC38A6, SLC38A7, SLC38A9, SLC39A1, SLC39A10, SLC39A11, SLC39A13, SLC39A14, SLC39A3, SLC39A4, SLC39A5, SLC39A6, SLC39A7, SLC39A8, SLC39A9, SLC3A1, SLC3A2, SLC40A1, SLC41A1, SLC41A2, SLC43A1, SLC43A2, SLC43A3, SLC44A1, SLC44A2, SLC44A3, SLC44A4, SLC46A1, SLC48A1, SLC49A3, SLC49A4, SLC4A2, SLC4A4, SLC4A7, SLC4A8, SLC50A1, SLC51A, SLC51B, SLC52A2, SLC52A3, SLC5A1, SLC5A11, SLC5A12, SLC5A4, SLC5A6, SLC5A8, SLC5A9, SLC66A1, SLC66A2, SLC66A3, SLC67A1, SLC6A14, SLC6A19, SLC6A20, SLC6A4, SLC6A6, SLC6A7, SLC6A8, SLC6A9, SLC7A1, SLC7A5, SLC7A6, SLC7A6OS, SLC7A7, SLC7A8, SLC7A9, SLC8A1, SLC8B1, SLC9A1, SLC9A2, SLC9A3, SLC9A7, SLC9A8, SLC9A9, SLCO2A1, SLCO2B1, SLCO3A1, SLCO4A1, SMAGP, TAP1, TAP2, TJAP1, TJP1, TJP2, TJP3, TMTC2, TMTC3, TMTC4, VCAM1

Column: Table3.xlsx-Sheet1-Unnamed_1
Genes (867): AADAC, AAMDC, ABCC2, ABCC6, ABCD1, ABHD17C, ABHD18, ABHD2, ABHD6, ABLIM3, ACAA1, ACAD8, ACAT1, ACAT2, ACBD4, ACE2, ACER3, ACSL6, ACSS1, ACSS2, ACSS3, ADGRD1, ADGRF1, ADGRF5, ADGRV1, ADH5, AFAP1L1, AFP, AGA, AGMAT, AGPAT2, AHCYL1, ALDH18A1, ALDH1A2, ALDH1A3, ALDH2, ALS2, AMACR, AMN, AMOT, AMPD3, ANAPC5, ANGEL1, ANKH, ANKRD46, ANXA1, AOX1, APLP1, APOC2, APOC3, AQP11, ARAP3, ARHGAP28, ARHGAP42, ARHGEF28, ARHGEF37, ARL2, ARL4D, ARL5B, ARMCX1, ARPC1A, ARSB, ARSD, ARSK, ART1, ASB11, ASL, ASPA, ASPHD2, ASRGL1, ASTE1, ATF3, ATG10, ATL2, ATP2A2, ATP7A, ATRAID, AURKA, AVPI1, BACE1, BAMBI, BATF, BBOX1, BBS12, BBS2, BBS9, BCLAF1, BDH1, BEND5, BEND7, BEX2, BICDL1, BMF, BMP4, BMPER, BRMS1L, BRPF1, BTBD2, C1GALT1, C1QTNF6, C1RL, C2, C5AR1, C5AR2, CA12, CACNB1, CALHM1, CALHM2, CAPG, CAPZB, CARHSP1, CAST, CAT, CATSPERG, CBLN4, CBR4, CCDC107, CCDC186, CCK, CCL14, CCL24, CCL26, CCL27, CCL3, CCL4, CCND2, CD209, CD24, CD36, CD81, CD8A, CD8B, CD99L2, CDC14A, CDC25B, CDC42EP3, CDH13, CDH26, CDHR1, CDK2AP2, CDK3, CDK6, CDKN2D, CDX2, CEBPD, CEBPZOS, CENPM, CEP55, CES3, CETN2, CGA, CHAF1B, CHD6, CHGA, CHI3L2, CHP2, CHRD, CHRM2, CITED4, CKB, CKMT1A, CLCA4, CLCN6, CLEC12A, CLEC4A, CLIC1, CLIC5, CMC2, CMTM6, CNNM4, COL4A5, COL4A6, COLEC12, COPZ2, CORO1A, COTL1, COX7A1, COXFA4, CPQ, CRAMP1, CRISPLD2, CROT, CRY1, CS, CSAD, CSNK1A1, CST3, CTBP2, CTDSPL, CTF1, CTPS1, CTSF, CTTNBP2NL, CUBN, CX3CR1, CXCL17, CXCR3, CXCR6, CXXC5, CYB5B, CYBRD1, CYP2W1, DAAM2, DAPL1, DDHD2, DDO, DEGS1, DHCR24, DHCR7, DHX40, DLK2, DNAJA4, DNAJB14, DNAJC21, DOCK6, DOCK8, DRC1, DSTYK, DTX3, DUOX2, DUOXA2, DUS4L, DUSP5, DUSP6, DUSP7, DYNLL2, DZANK1, E2F2, ECEL1, ECHDC3, ECM2, EDEM1, EDN1, EDNRA, EFHD1, EHBP1, EHHADH, ELAC1, ELMO2, ELMOD3, ELOVL1, ELOVL6, EMP1, ENC1, ENOSF1, ENPP1, ENPP2, ENPP3, ENPP7, ENTPD2, EPAS1, EPN3, EPOR, ERLN, ERMP1, ERO1A, ERO1B, ESPL1, ETFDH, ETV1, ETV3, ETV5, EVI2A, EZH1, F10, FAM13A, FAM171A1, FAM221A, FAM3B, FARP2, FASN, FBLN5, FBXL4, FBXO25, FBXO44, FCAR, FCER1A, FDFT1, FDPS, FFAR3, FFAR4, FGD1, FGF9, FGFR4, FGL1, FKBP1B, FLRT3, FLT3, FLT4, FN1, FOXA3, FOXO4, FRMD6, FRRS1, FUT1, FYCO1, FZD1, FZD6, GALNT1, GALNT10, GALNT2, GALNT5, GALT, GATM, GBA3, GBP5, GCG, GCNT2, GCNT3, GDPGP1, GIMAP7, GIMD1, GIP, GLB1L3, GLIPR2, GLP2R, GNAI1, GNE, GNLY, GNPDA1, GOLM1, GPAM, GPCPD1, GPM6A, GPR82, GPT2, GPX4, GRAMD2A, GRAP2, GRB10, GSDME, GSR, GSTA1, GSTP1, GTF3C2, GTSE1, GULP1, GZMA, GZMB, GZMK, H2AJ, H2BC14, HAAO, HACL1, HADHA, HAL, HBB, HDGFL3, HEG1, HEXD, HHLA2, HIF1A, HIF3A, HLF, HMCN2, HMGCR, HMGCS1, HMGCS2, HMGN5, HNRNPUL1, HSD11B2, HSD17B12, HSDL2, HSPA12B, HTR1D, HYCC1, HYI, IDH2, IDI1, IDO1, IDS, IDUA, IFI6, IFNG, IGFBP3, IL12RB1, IL1RAP, IL20RA, IL36RN, INCENP, INPP5J, INSIG1, IPMK, IRF1, ISCU, ITGA11, ITGA2, ITGA6, ITGB3, ITGB5, ITGB6, ITPKA, JKAMP, JPT1, KANK2, KANSL1L, KCNJ15, KCNK16, KCNK17, KIAA0513, KIF12, KIF18B, KIF4A, KIFAP3, KIRREL2, KITLG, KLF4, KLHL4, KMO, KMT5A, KRABD2, KRT19, LAG3, LAMA4, LAMB2, LAMC2, LAMP1, LANCL1, LAPTM4A, LARGE1, LARP1B, LAT, LAT2, LAX1, LBH, LDLR, LDLRAD4, LGALS2, LGALSL, LIN9, LIPG, LMO2, LOXL3, LPCAT1, LRAT, LRATD2, LRP8, LRRN2, LSS, LTF, LUM, LURAP1L, LXN, LY75, LYN, LYVE1, LYZ, MAMDC4, MAP2, MAP2K3, MAP3K5, MAP3K7CL, MAPK6, MAPRE2, MB21D2, MCEMP1, MCM10, MEAF6, MEGF9, MFGE8, MFHAS1, MFSD11, MFSD12, MICAL2, MID2, MIGA1, MKI67, MKRN1, MLN, MMAB, MMP12, MMP2, MMP28, MMRN1, MMRN2, MOSPD3, MPDZ, MPZL2, MRE11, MS4A10, MSMO1, MSRB2, MT1A, MT1E, MT3, MTARC1, MTHFD2, MTHFR, MVD, MVK, MYBL2, MYO19, MYO1E, MYO1G, MYO7A, MYOM1, MYRF, N4BP3, NARS1, NCAPH, NCOA7, NDRG1, NDRG2, NKIRAS2, NOCT, NOS2, NPC1, NPC1L1, NPTX2, NR1I3, NR3C1, NR3C2, NRAP, NSDHL, NSMCE1, NT5DC3, NTN4, NUCB2, NUDT4, NUPR1, NXPE4, NXPH2, OAS2, OAZ2, OGN, OTC, OTOP3, OXCT1, OXR1, P2RY1, P3H2, P3H4, PAG1, PALM3, PAQR4, PARP3, PCDH1, PCGF2, PCNX1, PCYOX1, PDE2A, PDGFD, PDGFRB, PDLIM1, PDP2, PEDS1, PFKM, PFKP, PFN1, PGAP6, PGD, PGF, PGM1, PGRMC2, PHF19, PHTF1, PHYKPL, PI3, PIAS3, PIGR, PIK3C2G, PIM1, PITPNM2, PKD2, PKIA, PKM, PKNOX1, PLA2G3, PLA2G4F, PLB1, PLBD1, PLCL2, PLD3, PLEKHA3, PLK2, PLXND1, POGZ, POLG2, POLK, POLR1C, PPFIA3, PPFIBP1, PPP3R1, PPT2, PRAM1, PRCP, PRDM16, PREX2, PRICKLE1, PRKCQ, PRKRA, PROM1, PRPF38A, PRPF40B, PRPS2, PRR15, PRRG3, PRXL2A, PRXL2C, PSME4, PTGFRN, PTPN13, PTPN4, PTPN7, PXDC1, PYY, R3HDM2, RAB11FIP5, RAB2B, RAB33A, RAB5IF, RAD51D, RALA, RAP2A, RAP2B, RARG, RBM38, RBM43, RBP2, RCAN3, RCBTB1, RDH10, RDH16, RECQL4, REEP4, RELN, REM1, RETN, RFLNB, RGN, RGS5, RHBDF2, RHOBTB1, RHPN2, RMC1, RMND1, RNASE6, RND2, RNF112, RNF186, RNF216, RNF34, RNF39, ROGDI, RRN3, RUMY1, S100B, S100G, S100PBP, SAMD11, SAMHD1, SASH1, SC5D, SCARB1, SCCPDH, SCG2, SCIN, SCML2, SCNN1A, SDR16C5, SDR9C7, SELENBP1, SEPSECS, SEPTIN1, SEPTIN11, SERPINB6, SERPINE1, SETD6, SETD7, SFN, SFRP1, SFTA2, SFXN5, SGMS2, SH2D1A, SH3GL2, SHISA2, SHROOM1, SIAH1, SIT1, SLC10A2, SLC11A2, SLC19A3, SLC1A1, SLC20A1, SLC22A16, SLC22A17, SLC24A3, SLC25A13, SLC27A6, SLC28A2, SLC29A2, SLC30A10, SLC31A1, SLC37A2, SLC38A11, SLC38A3, SLC38A7, SLC3A1, SLC3A2, SLC40A1, SLC41A2, SLC44A4, SLC48A1, SLC4A4, SLC4A8, SLC50A1, SLC5A4, SLC5A8, SLC60A2, SLC68A1, SLC6A19, SLC6A8, SLCO4A1, SLFN11, SLITRK6, SMAD1, SMAD9, SMAGP, SMARCA1, SMARCAL1, SNCA, SNX25, SOCS3, SORBS2, SPACA3, SPART, SPATA16, SPDYC, SPRED2, SPRY4, SPTBN1, SQLE, SRD5A1, SREBF2, SSBP2, SSX2IP, ST3GAL1, ST7L, STBD1, STC1, STK24, STOM, STRBP, STRN, STRN3, SUCLA2, SUGCT, SULT1C4, SUMO3, SYNGR1, TBC1D4, TBX21, TCAF1, TCIM, TDP1, TDRD1, TESK2, TEX2, TEX9, TFEC, TFF2, TFPI2, TFRC, TGFB2, TGM2, THRB, THUMPD2, TIGIT, TIMD4, TIPE3, TK1, TK2, TLE5, TLR3, TLR7, TM4SF5, TM7SF2, TMC5, TMEM17, TMEM176A, TMEM178A, TMEM41A, TMEM98, TMOD3, TMT1A, TMX4, TNFRSF11B, TNFSF9, TNS4, TOP1, TOX2, TOX3, TP53BP1, TRAIP, TRIM10, TRIM68, TRPM6, TSPAN33, TSPAN6, TST, TTC33, TTC39B, TTLL5, TUBA1C, TWF1, UBALD2, UBD, UBE2C, UBE2S, UBP1, UBR7, UCKL1, UGT1A6, UGT2B10, UGT8, ULK2, UVRAG, VCAM1, VNN2, VTI1B, VWA5A, WDR1, WNT10B, WWC3, XXYLT1, YWHAZ, ZBTB4, ZC3H7B, ZC4H2, ZDHHC13, ZDHHC21, ZFP1, ZFP14, ZFP2, ZFP30, ZMYM3, ZNF133, ZNF140, ZNF207, ZNF226, ZNF248, ZNF26, ZNF268, ZNF32, ZNF346, ZNF383, ZNF419, ZNF432, ZNF454, ZNF462, ZNF484, ZNF527, ZNF555, ZNF568, ZNF570, ZNF572, ZNF605, ZNF606, ZNF609, ZNF660, ZNF667, ZNF75D, ZNF84, ZNF879, ZNRF1, ZYG11B

Column: Table4.xlsx-Sheet1-Genes_with_higher_expression_levels_in_the_infectded_group
Genes (59): ACAT2, ACSS1, ACSS2, ADGRF1, ATP2A2, ATP7A, CDH26, CDK6, CLCA4, DHCR24, DHCR7, ELOVL1, ELOVL6, FDFT1, FDPS, GIMAP7, GPT2, GSTP1, HMGCR, HMGCS1, IDH2, IDI1, INSIG1, LAMC2, LDLR, LSS, MSMO1, MT3, MVD, MVK, NOS2, NPC1, NPC1L1, NSDHL, PCDH1, PITPNM2, PKM, PLA2G4F, SAMHD1, SLC10A2, SLC1A1, SLC20A1, SLC31A1, SLC3A1, SLC3A2, SLC41A2, SLC44A4, SLC4A4, SLC50A1, SLC5A8, SLC6A19, SLC6A8, SLCO4A1, SMAD1, SMAGP, SOCS3, SQLE, SUCLA2, TM7SF2

Column: Table4.xlsx-Sheet1-Genes_with_lower_expression_levels_in_the_infectded_group
Genes (109): AADAC, AAMDC, ABCC2, ABCC6, ABCD1, ACAA1, ACAD8, ACAT1, ACSL6, ACSS3, ADGRD1, ADGRF5, ADGRV1, ADH5, ALDH18A1, ALDH1A2, ALDH1A3, ALDH2, AMACR, AMPD3, ANXA1, AOX1, APOC2, APOC3, AQP11, CAT, CCK, CCL14, CD209, CD36, CD81, CDH13, CDHR1, CDK3, CES3, CLCN6, COL4A5, COL4A6, CROT, CSAD, CYBRD1, CYP2W1, DDO, EHHADH, ENOSF1, ENPP7, FGFR4, FLT4, FN1, GSTA1, HAAO, HACL1, HADHA, HMGCS2, IDUA, ITGA11, ITGB3, ITGB5, KCNJ15, KCNK16, KCNK17, KIRREL2, KMO, LAMA4, LAMB2, LRAT, MT1A, MT1E, MTHFR, OTC, PDE2A, PDGFD, PDGFRB, PFKM, PFKP, PGF, PHYKPL, PLEKHA3, PRPS2, RDH10, RDH16, RELN, RGN, S100G, SCARB1, SLC11A2, SLC19A3, SLC22A16, SLC22A17, SLC24A3, SLC25A13, SLC27A6, SLC28A2, SLC29A2, SLC30A10, SLC37A2, SLC38A11, SLC38A3, SLC38A7, SLC40A1, SLC48A1, SLC4A8, SLC5A4, SMAD9, SNCA, SUGCT, TRPM6, UGT2B10, VCAM1
